Paper: PMC5041889
Gene lists read by software from the paper's tables and supplementary files (Rummagene). Names were converted to human gene symbols, whatever the organism studied; row order is not kept.

Column: oncotarget-07-25064.nxml--Kinase
Caption: chimeric transcripts carrying the functional kinase domain and its flanking regions (Tables 1 and **2**)  Tyrosine kinases fusions human in solid tumorsALKROS1RETBRAFFGFR1FGFR2FGFR3NTRK1NTRK2NTRK3AKT2PRKACAPRKD1METPIK3CA
Genes (15): AKT2, ALK, BRAF, FGFR1, FGFR2, FGFR3, MET, NTRK1, NTRK2, NTRK3, PIK3CA, PRKACA, PRKD1, RET, ROS1
